Gene lists read by software from the paper's tables and supplementary files (Rummagene). Names were converted to human gene symbols, whatever the organism studied; row order is not kept.

Genes (7): ATP5PF F2 F3 F5 F7 F8 F9
Column: 41687_2024_Article_796.nxml-Table_3-ID3

Paper: PMC11484973
